Paper: PMC8874285
Gene lists read by software from the paper's tables and supplementary files (Rummagene). Names were converted to human gene symbols, whatever the organism studied; row order is not kept.

Column: Table_3.docx-0-Gene_markers
Caption: Click here for additional data file
Genes (7): CSF1 IL10 SIGLEC1 VSIG4 MS4A4A CCL8 CD163
